Source: Rummagene, which extracts columns of genes from supplementary tables. Genes are given as human symbols even where the study used another organism, and not in the table's order.

Genes (18): CCL11, CCL5, IL13, PPBP, CCL4, CRP, IL10, VEGFA, IL2, IL5, CXCL10, IL17A, IL4, PF4, CCL2, NGF, IL18, IL6
Column: fcimb-14-1423739.nxml-Table_1-Cytokine

Paper: PMC11349683
